Gene lists read by software from the paper's tables and supplementary files (Rummagene). Names were converted to human gene symbols, whatever the organism studied; row order is not kept.

Genes (6): CBX2, EZH2, RYBP, PCGF1, AEBP2, EPOP
Column: ijms-24-02322.nxml--Subunit

Paper: PMC9916924
